Paper: PMC5880791
Gene lists read by software from the paper's tables and supplementary files (Rummagene). Names were converted to human gene symbols, whatever the organism studied; row order is not kept.

Column: 40798_2018_Article_127.nxml--Protein_1
Caption: animals than those obtained in the control group animals (p = 0.039, p = 0.01**4**)  Kruskal-Wallis p values for serum and synovial fluid for the 27 protein analyzed using Luminex-based protein assay after 12 weeks on exerciseIL-5IL-17AIL-18MCP-1IP-10VEGFFractalkineLIXMIP-2TNFαRANTESGM-CSFGRO/KC
Genes (7): VEGFA, CCL2, IL5, IL17A, CCL5, IL18, CXCL10
